Paper: PMC7035736
Gene lists read by software from the paper's tables and supplementary files (Rummagene). Names were converted to human gene symbols, whatever the organism studied; row order is not kept.

Column: 13287_2020_Article_1609.nxml--Gene_symbol
Caption: kit (Bioline, Eveleigh NSW, Australia). Primer sequences were taken from earlier published studies (Table **1**)  Primers used for quantitative reverse transcription-polymerase chain reaction analysisGAPDHFN1A2MVCANDCNHIF1AINHBAMMP1TNFAIP6ACANANXA1IGFBP7LGALS1PTNASPNSERPINH1C5orf13/NREPTGFB1TGFB3BIRC5BECN1ATG5ATG7BAX
Genes (23): HIF1A, MMP1, GAPDH, BIRC5, TNFAIP6, ATG7, TGFB3, ANXA1, VCAN, IGFBP7, BECN1, DCN, LGALS1, ASPN, BAX, A2M, FN1, ACAN, ATG5, SERPINH1, TGFB1, INHBA, PTN
